Gene lists read by software from the paper's tables and supplementary files (Rummagene). Names were converted to human gene symbols, whatever the organism studied; row order is not kept.

Genes (7): ATP5PF F2 F3 F5 F7 F8 F9
Column: 13346_2022_Article_1193.nxml--SNEDDS
Caption: three components that could result in the formation of SNEDDS were determined (Labrafil® M **2**)  Composition and qualitative results of various SNEDDS formulations selected from pseudoternary phase diagramsCodeSmix (1:1)F1F2F3Smix (2:1)F4F5F6Smix (3:1)F7F8F9

Paper: PMC9726673
